Source: Rummagene, which extracts columns of genes from supplementary tables. Genes are given as human symbols even where the study used another organism, and not in the table's order.

Genes (1246): A1BG, A2M, AARS1, AASDHPPT, ABAT, ABCB1, ABCF1, ABHD10, ABHD14B, ABR, ACAA1, ACAA2, ACAD8, ACAD9, ACADM, ACADVL, ACAT1, ACAT2, ACLY, ACO2, ACOT13, ACOT7, ACOT9, ACOX1, ACSF2, ACSL1, ACSL3, ACSL6, ACTN1, ACTN2, ACTN4, ACTR1A, ACY1, ACYP2, ADAM22, ADD1, ADD2, ADD3, ADH4, ADH5, AFG2B, AFG3L2, AGL, AGRN, AGT, AHNAK, AIFM1, AIMP1, AIP, AK1, AK2, AK3, AK4, AKAP12, AKR1A1, AKR1B1, ALAD, ALB, ALDH1A1, ALDH1L1, ALDH2, ALDH4A1, ALDH5A1, ALDH6A1, ALDH7A1, ALDH9A1, ALDOA, ALDOC, ALPL, AMBP, AMPH, ANK1, ANK2, ANK3, ANKFY1, ANKS1B, ANPEP, ANXA1, ANXA11, ANXA2, ANXA3, ANXA4, ANXA5, ANXA6, ANXA7, AOX1, AP1B1, AP1G1, AP2A1, AP2A2, AP2B1, AP2M1, AP2S1, AP3B2, AP3D1, AP3S1, APEH, APMAP, APOA1, APOA4, APOB, APOD, APOE, APOL2, APOO, APPL1, APRT, AQP4, ARF4, ARF5, ARFGAP1, ARFGEF2, ARG1, ARHGAP1, ARHGAP26, ARHGDIA, ARHGDIB, ARHGEF2, ARL1, ARMC1, ARPC1A, ARPC2, ARPC5, ARPC5L, ASL, ASRGL1, ASS1, ATIC, ATL1, ATP13A1, ATP1A1, ATP1A2, ATP1B1, ATP2A2, ATP2B1, ATP2B2, ATP2B3, ATP5F1A, ATP5F1B, ATP5F1C, ATP5F1D, ATP5ME, ATP5MG, ATP5PB, ATP5PO, ATP6AP1, ATP6V0A1, ATP6V0D1, ATP6V1A, ATP6V1B2, ATP6V1C1, ATP6V1D, ATP6V1E1, ATP6V1F, ATP6V1H, ATP8A1, AUH, AZGP1, BAG6, BAIAP2, BASP1, BBOX1, BCAM, BCAN, BCAT1, BCKDK, BCL2L13, BCS1L, BDH1, BDH2, BGN, BID, BIN1, BLVRA, BLVRB, BPNT1, BSG, BTBD8, C1QBP, C2CD2L, C2orf72, C3, C4BPA, C9, CA1, CA2, CAB39, CACNA2D1, CADM1, CADM2, CADPS, CALR, CAMK2A, CAMK2B, CAMK2D, CAMKV, CAND1, CANX, CAP1, CAP2, CAPN1, CAPN2, CAPS, CAPZA1, CAPZA2, CAPZB, CASK, CAT, CAVIN1, CBR1, CBR3, CCAR2, CCDC127, CCS, CCT2, CCT3, CCT4, CCT5, CCT6A, CCT6B, CCT7, CCT8, CD163, CD44, CD47, CDC42, CDC50A, CDH16, CDK5RAP3, CDS2, CEND1, CES1, CHCHD3, CHDH, CHID1, CHMP4B, CHMP6, CHP1, CIRBP, CKAP4, CKB, CKMT1A, CLTC, CLU, CMBL, CMPK2, CNDP2, CNP, CNRIP1, CNTN1, CNTNAP1, COASY, COL18A1, COL1A1, COL1A2, COL5A2, COL6A1, COL6A2, COL6A3, COPA, COPB2, COPS5, CORO1A, CORO1B, CORO1C, COTL1, COX4I1, COX6B1, COX7A2, COXFA4, CPM, CPNE1, CPNE3, CPPED1, CPQ, CPS1, CPT1A, CPT2, CRAT, CRMP1, CROCC, CRTAC1, CRYL1, CRYM, CRYZ, CS, CSE1L, CSPG5, CSRP1, CSTA, CTBP1, CTNNA2, CTSB, CTSD, CTSG, CYB5R1, CYB5R3, CYFIP1, CYFIP2, CYP2C8, DARS1, DARS2, DBN1, DCLK1, DCTN1, DCTN2, DCTN6, DCXR, DDAH1, DDAH2, DDOST, DDRGK1, DDX1, DDX17, DDX5, DECR1, DERL1, DGLUCY, DHRS7, DHX9, DIABLO, DIRAS2, DLAT, DLD, DLG1, DLG4, DLST, DMD, DMTN, DMXL2, DNAJB1, DNAJB2, DNAJC5, DNAJC6, DNM1, DNM1L, DNM2, DNM3, DNPEP, DPM3, DPP7, DPYD, DPYSL2, DPYSL4, DRG1, DSP, DTD1, DTNA, DUSP23, DUSP3, DYNC1H1, DYNC1I1, DYNC1I2, ECH1, ECHDC1, ECHS1, EEA1, EEF1D, EEF1G, EEF2, EFHD2, EHD2, EHD3, EHD4, EHHADH, EIF2S1, EIF3A, EIF3B, EIF3D, EIF3G, EIF3J, EIF4A1, EIF4A2, EIF4A3, EIF4B, EIF4G1, EIF5, EIPR1, ELAVL1, EMD, EMILIN1, ENDOD1, ENO1, ENO2, ENPP6, ENTPD1, EPB41L1, EPB41L2, EPB41L3, EPB42, EPDR1, EPHX1, EPHX2, EPRS1, ERAP1, ERO1A, ERP44, ESYT1, ESYT2, ETF1, ETFA, ETFB, ETHE1, EXOC6B, EZR, F13A1, FABP3, FAH, FAR1, FARSA, FARSB, FASN, FBN1, FBXO41, FCGRT, FERMT2, FGA, FGB, FGF1, FGG, FH, FHL1, FKBP4, FLNA, FLNB, FLNC, FLOT1, FLOT2, FN1, FTL, FUBP1, FXYD1, FXYD7, G6PD, GAA, GABRA1, GALK1, GANAB, GAP43, GAPDH, GART, GATD1, GCDH, GCLC, GDA, GDI1, GDI2, GET3, GFAP, GFUS, GGT5, GHDC, GIMAP4, GLG1, GLOD4, GLS, GNA11, GNA13, GNAI1, GNAI2, GNAI3, GNAO1, GNAQ, GNAS, GNB1, GNB2, GNG12, GNG2, GNG5, GNG7, GNL1, GNPDA1, GOT1, GOT2, GPD1L, GPD2, GPHN, GPI, GPR37L1, GPS1, GPX1, GRB2, GRIA2, GSN, GSS, GSTO1, H1-0, H4C1, HACD3, HADH, HADHA, HADHB, HAGH, HAPLN2, HARS1, HBA1, HBB, HBD, HDGF, HDGFL3, HDLBP, HEBP1, HECTD3, HEPACAM, HGSNAT, HIBADH, HIP1R, HK1, HLA-A, HNRNPA0, HNRNPA2B1, HNRNPH3, HNRNPK, HNRNPM, HNRNPR, HNRNPU, HP1BP3, HPD, HPRT1, HPX, HRNR, HSD17B10, HSD17B13, HSD17B4, HSD17B6, HSD17B8, HSDL2, HSP90AA1, HSP90B1, HSPA12A, HSPA12B, HSPA13, HSPA2, HSPA4, HSPA4L, HSPA5, HSPA8, HSPA9, HSPB1, HSPD1, HSPE1, HSPG2, HSPH1, HTRA1, HUWE1, HVCN1, HYOU1, IBA57, ICAM5, IDH1, IDH2, IDH3A, IDH3G, IGF2BP3, IGSF21, IGSF8, ILF2, ILF3, IMMT, IMPA1, IMPDH2, INA, INPP1, INPP4A, IPO5, IQGAP1, ISYNA1, ITGA6, ITGA7, ITGAV, ITGB1, ITIH2, ITIH4, ITIH5, IVD, JCHAIN, KANK3, KBTBD11, KCTD12, KDSR, KHSRP, KIAA0513, KIF2A, KPNB1, KRT1, KRT10, KRT14, KRT16, KRT17, KRT2, KRT5, KRT6A, KRT9, L1CAM, L2HGDH, LAMA2, LAMA5, LAMB2, LAMC1, LAMC3, LAMP1, LAMP2, LAMTOR1, LAMTOR3, LAP3, LARP1, LASP1, LCP1, LDAH, LDHA, LDHB, LGALS1, LGALS3, LGALS3BP, LGI3, LHPP, LMNA, LMNB1, LMNB2, LNPK, LONP1, LPCAT1, LRG1, LRP1, LRP8, LRPPRC, LRRC59, LRRC8A, LSAMP, LSM3, LSM8, LTA4H, LTF, LY6H, LYZ, MACF1, MACROH2A1, MACROH2A2, MAG, MAGED2, MAL2, MAOA, MAOB, MAP1A, MAP1B, MAP1S, MAP2, MAP2K1, MAP4, MAP6, MAP7D1, MAPK1, MAPK3, MAPRE3, MAPT, MARCKS, MARCKSL1, MAT2B, MATR3, MBLAC2, MBP, MCAM, MCCC1, MCCC2, MCU, MDH1, MDH2, ME2, ME3, MGLL, MGST2, MIF, MLF2, MOG, MOGS, MON2, MPO, MPP2, MRPS34, MSN, MT-CO2, MT3, MTARC1, MTARC2, MTCH1, MTDH, MTHFD1, MTTP, MVD, MVP, MYG1, MYH10, MYH11, MYH14, MYH9, MYL6, MYLK, MYO18A, MYO1C, MYO1D, MYOF, NACA, NAGK, NAMPT, NAP1L1, NAP1L4, NAPB, NAPG, NAXD, NCAM1, NCAM2, NCAN, NCDN, NCKAP1, NCKIPSD, NCLN, NCS1, NCSTN, NDRG1, NDRG2, NDUFA12, NDUFA2, NDUFA5, NDUFA8, NDUFB10, NDUFB7, NDUFS1, NDUFS2, NDUFS3, NDUFS8, NDUFV1, NDUFV2, NECTIN2, NEFH, NEFL, NEFM, NEGR1, NES, NFASC, NFS1, NHERF1, NHERF2, NID1, NIPSNAP2, NIT2, NMT1, NNT, NPC1, NPEPPS, NPTN, NPTX1, NRCAM, NSF, NUCB1, NUCKS1, NUCLEOLIN, NUDC, NUMA1, NUTF2, OAT, OGDH, OGT, OLA1, OLFM1, OPA1, OSBPL2, OSBPL8, OTUB1, OXCT1, OXR1, OXSR1, P4HB, PABPC4, PABPN1, PACS1, PACSIN1, PACSIN2, PADI2, PAFAH1B1, PAFAH1B2, PAFAH1B3, PAIP1, PAK1, PALM, PARK7, PARP1, PBLD, PBXIP1, PC, PCBD1, PCBP1, PCBP2, PCCA, PCCB, PCK1, PCK2, PCMT1, PCSK1N, PCYOX1, PCYOX1L, PCYT2, PDCD4, PDCD6IP, PDE2A, PDHB, PDHX, PDIA3, PDIA4, PDIA6, PDLIM5, PDXP, PEA15, PEBP1, PEF1, PEPD, PEX14, PFDN2, PFKL, PFKM, PFKP, PFN1, PFN2, PGAM5, PGD, PGK1, PGLS, PGM1, PGM2, PGM2L1, PGM3, PGRMC1, PHB1, PHB2, PHF24, PHGDH, PI4KA, PIN1, PIP, PKM, PLCB1, PLCD3, PLD3, PLEC, PLP1, PLPBP, PLS3, PLTP, PLXNA4, PML, PNP, PPA1, PPIA, PPIB, PPID, PPM1F, PPME1, PPP1CA, PPP1CC, PPP1R7, PPP2R1A, PPP2R2A, PPP3CA, PPP3CB, PRAF2, PRDX1, PRDX2, PRDX3, PRDX5, PRDX6, PRKAA1, PRKAR1A, PRKAR2A, PRKAR2B, PRKCB, PRKCE, PRKCSH, PRKDC, PRKRA, PRPF8, PRPSAP1, PRPSAP2, PRRT2, PRXL2A, PSAP, PSAT1, PSMA1, PSMA3, PSMA4, PSMA5, PSMA6, PSMA7, PSMB1, PSMB4, PSMB6, PSMB7, PSMB9, PSMC1, PSMC2, PSMC3, PSMC5, PSMC6, PSMD11, PSMD12, PSMD13, PSMD2, PSMD3, PSMD5, PSMD7, PSME1, PTGES3, PTGR1, PTK2B, PTPA, PTPRS, PTPRZ1, PURA, PYGB, PYGM, QDPR, RAB11FIP5, RAB14, RAB15, RAB18, RAB2A, RAB32, RAB35, RAB3A, RAB3D, RAB3GAP2, RAB5A, RAB5B, RAB5C, RAB7A, RAB8B, RABL3, RABL6, RAD23B, RALA, RALB, RAN, RANGAP1, RAP1GDS1, RAP2A, RAP2B, RARS1, RBBP4, RDH13, RDH16, RDX, REEP6, RHOB, RHOG, RHOT1, RIDA, RMDN3, RMND1, RNF170, RNH1, RNPEP, ROGDI, RPL10A, RPL11, RPL13, RPL14, RPL15, RPL18, RPL18A, RPL23, RPL27, RPL27A, RPL31, RPL35, RPL4, RPL5, RPL6, RPL7A, RPL8, RPLP0, RPLP1, RPLP2, RPN1, RPN2, RPS11, RPS13, RPS14, RPS16, RPS2, RPS23, RPS24, RPS25, RPS28, RPS3, RPS3A, RPS4X, RPS7, RPS9, RPSA, RRAS, RRBP1, RSU1, RTCA, RTCB, RTN1, RTN3, RTN4, RUFY3, RUVBL1, RUVBL2, S100A1, S100A11, S100A6, S100A8, S100A9, SART3, SBDS, SCAMP1, SCARB2, SCRN1, SDHA, SDHB, SDR39U1, SEC11A, SEC11C, SEC22B, SEC24C, SELENBP1, SEPTIN11, SEPTIN3, SEPTIN4, SEPTIN5, SEPTIN7, SEPTIN9, SERPINA1, SERPINA3, SERPINB6, SERPINB9, SERPING1, SF3A3, SF3B2, SF3B3, SFPQ, SFXN3, SH3BGRL3, SH3GL1, SH3GLB2, SHANK3, SHMT2, SIGLEC11, SIGMAR1, SIPA1, SIRPA, SIRT2, SLC12A2, SLC12A5, SLC1A3, SLC1A4, SLC24A2, SLC25A12, SLC25A13, SLC25A3, SLC27A2, SLC2A1, SLC30A1, SLC3A2, SLC4A1, SLC7A5, SLC8A1, SLC8A2, SMC3, SNAP29, SNAP91, SNCA, SNCB, SNCG, SND1, SNRPD2, SNTA1, SNTB1, SNTB2, SNX12, SNX2, SNX27, SNX3, SOD1, SOD2, SORBS2, SORD, SPON1, SPR, SPTA1, SPTAN1, SPTB, SPTBN1, SPTBN2, SQOR, SQSTM1, SRI, SRPRB, SRSF7, SSBP1, STEAP3, STIP1, STOM, STOML3, STUM, STX12, STX1A, STX1B, STX7, STXBP1, STXBP3, STXBP5, SUCLA2, SUCLG1, SUOX, SV2A, SV2B, SYN1, SYNCRIP, SYNGR1, SYNJ1, SYNM, SYPL1, SYT1, TACC1, TACSTD2, TAGLN, TAGLN3, TALDO1, TANC2, TBC1D15, TBCB, TBCC, TBCD, TCP1, TCP11L1, TF, TFRC, TGM2, THBS1, THY1, TIMM29, TIMM44, TIMM50, TIMM8A, TKFC, TKT, TLN1, TLN2, TM9SF4, TMED4, TMEM126A, TMEM167A, TMEM245, TMEM59, TMEM65, TMX1, TMX3, TMX4, TNC, TNR, TNS1, TOLLIP, TOM1L2, TOMM20, TOMM70, TOP2B, TOR1AIP1, TPD52L1, TPD52L2, TPI1, TPP2, TPPP, TRAP1, TRAPPC5, TRIOBP, TTYH1, TUBA4A, TUBA8, TUBB, TUBB2A, TUBB4A, TUBB4B, TUFM, TXN, TXNDC17, TXNRD1, TXNRD2, U2AF2, UBA1, UBA2, UBAP2L, UBE2N, UBQLN2, UBXN6, UCHL1, UFL1, UFM1, UGP2, UPF1, UQCRB, UQCRC1, UQCRC2, UQCRFS1, USO1, USP14, USP5, UTRN, VAC14, VAMP7, VAPB, VARS1, VAT1, VAT1L, VCAN, VCL, VCP, VGF, VIM, VNN1, VPS18, VPS26B, VPS35, VPS51, VPS53, VSNL1, VWA1, VWF, WASF2, WDR13, WDR37, WDR44, WFS1, WIPI2, XRCC5, XRCC6, YARS1, YIF1B, YWHAB, YWHAE, YWHAG, YWHAH, YWHAQ, YWHAZ, ZSWIM9, ZYX
Column: 12987_2022_351_MOESM2_ESM.xlsx-Table_S1-Table_S1_Raw_SWATH_data_for_the_isolated_capillary_and_parenchyma
Caption: five ADNC −/CAA − donors to obtain the relative protein expression level (Additional file **2**)  Additional file 2: Table S1. Raw SWATH data for the isolated capillary and parenchyma. Table S2. Spearman’s rank correlation with COL6A2 to extract CAA-specific and vascular-specific pathological changes

Genes (42): ACOX1, ACTN2, APOE, ARHGAP1, ATP2A2, CD44, CLU, COL6A1, COL6A2, COL6A3, COX4I1, CYB5R3, DUSP3, EXOC6B, F13A1, FARSA, FBN1, FKBP4, FN1, GFAP, GNG12, GSTO1, HSPH1, LDHA, NCSTN, NDUFA2, NDUFA8, OLFM1, PABPC4, PCBP1, PML, PPP2R2A, PRDX6, PRKAR2B, PSME1, PTGES3, RAB3A, RAB5B, S100A6, STX1A, SV2B, VARS1
Column: 12987_2022_351_MOESM2_ESM.xlsx-Table_S2-Table_S2_Spearman_s_rank_correlation_with_COL6A2_to_extract_CAA-specific_and_vascular-specific_pathological_changes

Genes (17): ATP2A2, C2CD2L, CCT7, DUSP3, ELAVL1, GFAP, GSTO1, HGSNAT, PFDN2, PGM1, PLPBP, PPA1, PRDX6, SNCG, SV2B, TLN2, VARS1
Column: 12987_2022_Article_351.nxml--Molecule_name
Caption: and 5 ADNC −/CAA − donors based on Spearman’s rank correlation analysis. There were 4**3**  Spearman’s rank correlation with Aβ to extract CAA-specific and vascular-specific pathological changes11 donors including CAA (ADNC +/CAA + & ADNC −/CAA −)ρAβECM related proteinCOL6A1FBN1COL6A2COL6A3Cell adhesion related proteinCD44HEPACAMPCBP1Fibrosis related proteinHSP90ALDHAS100A6PMLDUSP3ROS related proteinAPOEGNG12GSTO1IGHG1Antioxidant related proteinGFAPPRDX2CYB5R3CLUPRDX6Akt related proteinPDHXNCSTNTPD52L2PSMC2Caspase related proteinHEBP1CA1TUBB2BACOX1ATP2A2PTGES3PRKAR2BTUBB4APPP2R2ATUBB6OthersKANK2VARSACTN2EXOC6BHSPH1SV2BETFAFARSA

Genes (42): ACOX1, ACTN2, APOE, ATP2A2, CA1, CD44, CLU, COL6A1, COL6A2, COL6A3, CYB5R3, DUSP3, ETFA, EXOC6B, FARSA, FBN1, GFAP, GNG12, GSTO1, HEBP1, HEPACAM, HSP90AA1, HSPH1, KANK2, LDHA, NCSTN, PCBP1, PDHX, PML, PPP2R2A, PRDX2, PRDX6, PRKAR2B, PSMC2, PTGES3, S100A6, SV2B, TPD52L2, TUBB2B, TUBB4A, TUBB6, VARS1
Column: 12987_2022_Article_351.nxml--Unnamed_0

Paper: PMC9250250
